Gene lists read by software from the paper's tables and supplementary files (Rummagene). Names were converted to human gene symbols, whatever the organism studied; row order is not kept.

Genes (11): BBS9 SUPT20H C7 C4A C2 C9 C5 C3 C12orf57 PLAC8 C6
Column: 284_2025_4482_MOESM1_ESM.docx-0-Unnamed_3

Paper: PMC12476438
